Source: Rummagene, which extracts columns of genes from supplementary tables. Genes are given as human symbols even where the study used another organism, and not in the table's order.

Genes (21): ABCG2 ACSS2 ARHGAP10 CD24 CD274 CYP11A1 CYP51A1 DHCR7 DUSP6 EPHA1 HSD17B1 HSPB8 INSIG1 LYPD3 MSMO1 MVD NR3C2 PLEKHA6 SC5D SQLE TMPRSS2
Column: IAAN_65_1625085.nxml--Gene_Name
Caption: Μethods supplementary file for full details. The DE transcripts belonged to 47 unique genes (**Table 1**)  Differentially expressed (DE) transcripts between competent and incompetent blastocystsC14orf1IDI1FABP3ZCCHC17ASAH1LOC 101,929,066FDPSTPM4DBIIFT20KHDRBS3EBPADCK1CHST2BAK1PLLPFAM171A1KHDC1P1ASKHDC1P1ZNF285KIAA0226LDEFB124WNK3

Genes (20): ADCK1 ASAH1 BAK1 CHST2 DBI DEFB124 EBP ERG28 FABP3 FAM171A1 FDPS IDI1 IFT20 KHDRBS3 PLLP RUBCNL TPM4 WNK3 ZCCHC17 ZNF285
Column: IAAN_65_1625085.nxml--Gene_Name_1

Paper: PMC6816490
